Paper: PMC12841875
Source: Rummagene, which extracts columns of genes from supplementary tables. Genes are given as human symbols even where the study used another organism, and not in the table's order.

Column: ijms-27-01025.nxml-Table_1-Target
Genes (5): TNFRSF17, CD33, TNFRSF8, CD19, CD22

Column: ijms-27-01025.nxml-Table_2-Target
Genes (8): CD19, IL3RA, TNFRSF8, ROR1, TNFRSF17, CD74, CD37, CD22

Column: ijms-27-01025.nxml-Table_3-Target
Genes (13): CD33, IL3RA, NCAM1, CD22, CD37, CD74, CD19, TNFRSF17, SDC1, CD38, ROR1, CD46, TNFRSF8
